Paper: PMC12904706
Gene lists read by software from the paper's tables and supplementary files (Rummagene). Names were converted to human gene symbols, whatever the organism studied; row order is not kept.

Column: jci-136-195685-s309.xlsx-Sheet1-Gene_name
Genes (29): ANPEP ANXA8 CCDC78 CD274 CDKL1 CTLA4 CYBB DDI2 FCRL5 FOS GRK4 HK3 IL11 ITGAX KCNIP4 MAPDA MMP12 OAS3 PDGFA PENK PLA2G2D PTGS1 RAPGEF4 RGS1 SLC7A2 SMCO1 SYT11 TAP2 TNFRSF14

Column: jci-136-195685-s318.xlsx-Figure6_C-BioGRID
Genes (171): ACOT8 ACSL3 ACTN4 ADAM10 AGPAT1 AHNAK2 AIF1L AKAP12 AKAP5 ANKLE2 ANO6 ANPEP APEX1 ARL13B ASPH ATP6AP1 ATP7A AUP1 BASP1 BSG CALM2 CALU CASP4 CCDC47 CD99 CDC42EP1 CDC42EP4 CDCA3 CLCC1 CLCN7 CLU CNPY3 COCH COL14A1 CPD CUL7 CYB5R3 DDOST DDX47 DIP2A DNAH14 DNAJB11 DNAJC17 DNAJC3 DSC3 EMC1 EMC8 ERLIN2 EXOC4 FAM171A2 FNBP1 GFUS GOLGA3 GOLGB1 GOPC GORASP2 HACD3 HDAC6 HLA-A HLA-C HSD17B12 HSP90B1 HSPA5 HYOU1 IGF2R IMMT INF2 IPO4 ITPR3 KCNB2 KTN1 LIAS LMAN1 LNPEP LONP1 LPCAT1 LRIG3 LRRC57 LRRC59 MAN1B1 MAPK8IP2 MC1R MCAM MOSPD2 MPRIP MSH3 MTDH MYC NADK2 NAMPT NBEA NIBAN1 NPC2 NSDHL NUP210 OBSL1 OCLN OSBPL8 OSTC P4HA1 PANX1 PARD6B PCDH19 PDZD8 PFKP PGRMC1 PLCB1 POGLUT1 PREB PSTPIP2 PTK7 PTPRG PYCR1 RAB11FIP5 RAD18 RALGAPA1 RALGAPA2 RANBP9 RCN1 RNF114 ROCK1 RPN1 RPN2 RRBP1 RTN4 SDF2L1 SEC22B SEC61A1 SEPHS1 SIK2 SKIC3 SLC1A5 SLC29A1 SLC38A2 SLC39A14 SLC3A2 SLC48A1 SLC9A1 SMPD4 SNAP23 SRC SRPRA STX5 SUPV3L1 SYAP1 SYNE2 TAOK3 TBC1D13 TEX101 TFRC TGOLN2 TM9SF3 TMEM165 TMEM59 TOMM22 TRIM37 TRIP11 TRPM7 UBR4 USP9X VAPA VDAC1 VDAC2 VEZT VMA22 WDR41 XPOT YARS1 ZFYVE9 ZRANB1 ZYG11B

Column: jci-136-195685-s318.xlsx-Figure_S1E-Negtive_Mode; jci-136-195685-s318.xlsx-Figure_S1E-Postive_Mode
Genes (6): C2 C3 C4A C5 PSMD1 RPS5
